Paper: PMC11587817
Source: Rummagene, which extracts columns of genes from supplementary tables. Genes are given as human symbols even where the study used another organism, and not in the table's order.

Column: v1.xml-TABLE_3-Gene
Genes (5): CCNG1, CDKN1A, GADD45A, PHPT1, SESN1
